Source: Rummagene, which extracts columns of genes from supplementary tables. Genes are given as human symbols even where the study used another organism, and not in the table's order.

Genes (329): BTK, FGFBP2, SERINC3, GRK6, FAM153A, TRAPPC10, GMIP, MS4A4A, DOK1, HLA-DRA, C2CD2L, PARVG, ADAMTS4, HILPDA, KIAA0825, VAMP5, CES4A, GZMA, TOMM34, ARHGAP9, HMGXB3, KCNK15, C12orf57, PRR7, DPYSL2, LILRA4, TAP1, PARVB, TMC4, SLC6A3, YPEL2, LILRB1, EPB41L5, MAP1S, TUBE1, MYC, ARMCX2, TMEM8B, PSMB9, C1orf162, KLRC3, ARL10, SMG8, ATP6V0D1, OR56B1, NR1I3, PNPLA3, PWP2, NCKAP1L, PRELID1, SLAMF6, RCC2, CBFB, CSF1R, CASP5, HSF4, OR52E6, F11R, TRIM6, ARCN1, RB1, LPAR2, TRIM22, SLC11A1, CDCA3, CDH16, KLRK1, FCER1G, PLCD4, EXOC3L1, RBM28, FCGR3A, DNMT3L, LOXL3, CIMIP2B, CYP4F12, IMPDH1, CD72, ARPC2, CRYBB1, TEDC1, TOMM40L, AGPAT3, CYP4F8, MS4A4E, MYO1F, ZSCAN21, PPP1R1A, KCNJ5, EPHX3, RUNX1, TRDMT1, ARHGEF39, SSPN, KMT2A, FHOD1, ITGA4, MLF2, RPS3, PNMA2, NDUFA3, TTC31, RNASET2, ZNF142, E2F4, NDUFA13, ATP6V1G3, CLEC7A, CLEC12A, KCTD19, COXFA4L2, BNIP3L, HLA-DQB2, APBB1IP, NPAS3, TNFSF14, PSMB8, LILRB5, SIGLEC10, KIR3DL2, KLRD1, SIGLEC8, PDE1B, CBX5, FAM193B, HLA-DRB1, NOL3, HPS4, ITGA5, NHERF4, CERS4, SLCO2B1, CYP4F3, MS4A6A, CRIP1, HLA-DQA1, CD38, MPZL3, ANGPTL4, SH2D6, LILRB3, PNKD, MCTP1, LRRC36, HLA-DQB1, TMEM185B, PCP4L1, COPS7A, RBP5, KIAA1191, SIGLEC9, MTAP, CCN6, CASP4, HSPA6, WDR54, JAML, LY9, EGLN3, RPL36A-HNRNPH2, CENATAC, DOK3, TRPM2, FCGR2B, RAB11B, PROM1, SIGLEC7, COLGALT1, GATD3, AZGP1, HK2, IL12RB1, NXPH4, GNLY, ARRB1, TUBB4A, ADORA3, ARHGAP30, LILRA3, PPP2R2A, ARRDC2, CD3G, WDFY4, CARD16, SLC6A19, KCND3, CASP1, CYP3A43, B4GALT7, SLC34A1, TMEM25, VIL1, RPL36A, CRIP2, IL10RA, TMED9, HNRNPH2, HNRNPA1, MS4A14, TAP2, SDHB, VAV1, TMPRSS4, ZNF3, SACK1F, TRPV6, FCGR2C, VWF, DDX20, LILRA2, PRAM1, SIT1, C1QTNF5, MS4A7, GPR162, CLEC2B, CA9, CD33, TMEM52B, STAT6, CDC20B, HSD11B2, GYG1, CD3E, SLC37A4, ADA, FOXI1, PADI2, TM4SF18, INKA2, TRADD, ARSI, CENPI, TRAPPC4, FCRLB, KCNE1, C1S, CD244, GAL3ST4, C3, RASSF8, CLEC12B, TNFSF9, CCDC142, SLC26A2, LILRB4, GRAP2, TMEM44, RPS28, LILRB2, CP, USP37, KLRC4, SLAMF1, TSEN34, LILRA6, DDIT3, DDX41, PTPN4, LRP1, HNF4A, BHLHE41, C1RL, FCGR2A, CD48, USP2, RASAL3, TRIM5, TMEM63B, GPX8, VEGFA, GPR84, LCP2, ZBED11, CDKN2A, VIM, YJEFN3, SLAMF7, DOCK2, ESM1, ANO2, ABI1, PILRA, SKA2, MAPK8, KCNN1, HLA-DRB5, MPZL2, CPN2, JAK3, RCBTB2, NLRX1, CCR6, ARHGAP22, FLI1, INHBB, OR2AE1, LPCAT1, ENO2, PTPRC, OR10H2, KCNJ1, CACNA1I, KHSRP, PPM1E, PDP2, LAIR1, LILRA1, TFPT, MS4A2, TLN1, PTPN6, CD4, AP4M1, BST1, LAMA4, ADGRE1, NFE2, GABARAPL1, LPAR6, MCAM, OR52N4, DHX29, CAMK2A, CUBN, INSL3, CD84, SDHC, OR9A2
Column: medi-95-e2507-s001.xls-Sheet1-Unnamed_7
Caption: Supplemental Digital Content

Genes (2244): ZNF503, BPI, CDK18, BTK, PDSS2, PTPN13, ALDH1A2, COL9A3, BIN2, FERMT1, WNK3, MERTK, PAK6, PTH1R, CFH, CLDN19, TMPRSS2, SERPINB7, PRDX3, ADAMTS4, CIROZ, PPARA, TMA7, SLC2A12, PLEKHO2, PIK3C2G, PLA2G15, RALYL, COL4A6, SETMAR, TRIP13, ACSS2, HLA-DQB2, ERMP1, RABGAP1L, GLTPD2, DHRS2, FAM156B, HEPACAM2, FJX1, SLC26A6, DTL, NCKAP5, NETO2, SLA, TSPAN6, L1CAM, DAG1, LCP2, DOC2A, CNST, CX3CR1, CD36, ARHGAP25, CHST7, ALAS1, KRTAP10-2, CLEC12B, TMSB10, RASGRP3, KLK7, ANXA2, PARP15, TAGLN2, IFI44, ALDH6A1, ACSL6, CD40, GOT2, CAV1, IGSF11, AANAT, ZAP70, SLC11A1, C1orf226, NOL3, PDP2, SLFN11, CCL3L3, SAT2, MYO3B, RUBCNL, CYTIP, H2BW2, TTC13, DNMT1, IRF7, POU2F2, EDAR, NNMT, HEY2, TLR6, PFKFB2, TDRD1, KCTD1, CGAS, SPTBN1, FMNL1, SCN2A, FKBP1A, RAET1E, PKN1, GRK5, THRA, TNFRSF6B, CSF2RB, TPD52L1, AGT, ASPSCR1, GABRA2, ATP6V1A, OR2T2, ARMH4, SLC5A9, AKAP1, DDT, ACVR1B, FN3K, C5AR1, MT-ND3, ZDHHC23, GLYATL1, NR0B2, FABP5, MDM2, VTN, THAP4, DDX10, CLCN5, CA9, BLNK, ANGPTL2, NIPAL2, NDUFV1, CAND2, STAT4, ANTXR2, MT-CYB, PRSS21, SLC22A6, EDN1, RASSF10, SLC2A11, NDUFA10, TYRO3, C2CD4B, PCCB, SCRN2, ENOX1, GGTLC1, OLFML3, CPEB4, CTXN3, MME, PXK, PPP1R3B, ASPM, MIOX, LGALS9C, COXFA4L2, GNB4, NCOA7, HOPX, CRACR2A, ILDR2, SH3YL1, LCN9, GRAP, MAN1A1, CAMK1D, GSTM3, ATL2, CTSV, AKAP13, ALDOC, ANGPTL4, FRMD8, CD52, UBASH3A, FAM171A1, MLF1, SORCS1, DHRS11, NT5DC1, OTOGL, CLMN, OVOL1, LONRF2, N4BP2L2, CRYL1, MACROD2, THEMIS2, RAB25, ARRDC2, CEL, FCGR2B, PREX1, ARG2, CD244, ELMO1, ACAA1, ITGB1, ACO1, RFC2, MT1B, SYPL2, LRP11, IL27RA, LILRB1, HOXB8, TMEM254, CHST15, NHLRC4, KIF21B, ARHGAP4, GIT2, SLC60A2, GCSH, DISC1, CD33, BEST3, AFMID, DIPK2B, CRIP1, LILRB5, OR2T10, GPR160, CST3, GRAMD1A, C18orf54, CLCNKB, PIK3R6, ZFAT, GALNT17, BCL9, PBX1, ARSI, ESRP2, IP6K3, LILRA4, ADAM8, GASK1B, EPM2A, PAPPA2, ITGAM, AQP7, NHSL1, MEST, GAB3, ACSM3, ZNF160, TMEM37, SPEG, GLB1L2, MYCT1, VCAN, GIMAP2, BCL2A1, CDH12, TRPV6, DAPL1, DPEP1, STOX1, SUSD4, KLHL6, ACOT12, SHOC1, CYP4F2, ATP11A, TPR, TRANK1, XAF1, TWIST1, MS4A7, SFXN2, DTX3L, MT-CO3, PANX2, VAV1, FHIT, ARHGAP30, TSPYL5, IFIT3, KIR2DL2, FRMD1, TLR1, ETS1, PLEKHA6, TCF4, INHBB, PAPPA, ALOX5AP, SLC4A1, HELT, DPYSL2, GPX3, YPEL2, PYCARD, ARHGAP42, CD6, SLC7A8, PARVB, H2BC12, TFCP2L1, ENC1, UPP2, PHYHD1, DDHD1, ANO1, CDH3, GATB, FBXL2, COL23A1, ATP6V0D2, TNFSF8, SLC44A4, TRIM2, SH2D6, ITPRIPL1, SOST, PRDM11, EGLN3, RNASET2, KIR2DS2, VEGFA, CIPC, RHBDF2, RNF166, PALM, PPM1N, COX5B, PPP1R1B, PARVG, LOXL3, PRRG2, SHISA3, MYBL1, CLEC7A, FADS2, SERPINC1, LYAR, CTH, OCLN, LMO7, PAQR7, SLC15A1, DCXR, TREH, SEMA3D, AMZ1, CKMT1A, CEP170, HSP90AA1, TBXAS1, SDHB, EOGT, FAS, FMO5, VSTM4, DGKA, A2M, ASPDH, AUH, TIPE2, PRSS16, BAZ1A, ULBP2, CD2, LYN, CD79B, LRATD1, MRPS25, DIRAS3, CPAMD8, COMTD1, ZFP69B, MXRA7, PCBP2, FADS1, MTURN, CAVIN1, LAPTM5, ZYX, SLC5A11, GPR65, OPLAH, GSN, CCR2, CD53, HAUS6, LILRB2, FAHD2A, TMEM233, TASL, GRAMD1C, BEX2, AKR7A2, DHRS4L2, MYL3, C2orf15, GLUD1, AP1S1, NR5A2, TMC8, XXYLT1, AS3MT, CNGA1, LIPM, EPHX2, CLDN2, GPR171, PPFIA4, TCF21, FAM216A, TMT1A, TBC1D13, SLFN12, PVALB, PBLD, LDHD, ATG16L2, ECM2, ILDR1, ZBP1, CDH9, PLEC, NR1I3, C11orf52, PMEPA1, IL10RA, C1QA, SUMF1, JMY, MAPRE3, DIPK2A, TNFAIP8, ITK, HMGB3, CFAP221, CDH23, NPHS1, STRIP2, FMNL3, RTP3, SCNN1A, MAPK10, TMPRSS4, CTDSPL, ABLIM2, MAGEB1, PPFIA2, PTPRQ, PARP12, HOXC11, PLLP, PLCB2, EPN3, SIGLEC9, SH2B3, SLC51B, XPNPEP2, CASP10, F2RL1, AMFR, CLEC4A, EFHD1, KCNJ10, AEN, IKZF3, MARCKS, PCDHB6, SYT17, MIS18BP1, SLC38A3, TNFAIP2, CNTRL, SLC27A5, EXOSC7, PCDH17, CIMAP1B, IER5, SUOX, RHOJ, RPS6KA6, SLC1A2, INSRR, PRR15L, KRT35, LSM3, ISCU, KCNE3, PLS1, NOTCH1, AOX1, RPS6, FLT1, CRTC1, LRRC75A, PHKA2, RIN3, PLAG1, OGN, PROM1, CHGB, CAPN5, P2RY12, DDB2, ATM, GLDC, CSDC2, TRIM71, PPP1R3C, IYD, NRP2, TRIM59, JAK3, TMEM200C, NDUFB1, OSBPL6, NINL, TMEM61, SHBG, GMIP, COQ8A, VTI1A, SLC2A6, RHOG, GZMH, CENPH, H2AC16, BEST1, SIRPB1, APOBR, PEPD, OGG1, IQCH, IL17RA, RUNX1, MSI2, CDCA2, KRTAP3-3, CCND1, SSPN, RGS10, PADI2, COX8A, LGALS1, GPR173, CD37, KCNK10, GNA13, PDHB, LURAP1, OR10A2, OR2T34, SNAPC1, TJP3, PCYOX1, SLC12A3, ARPC1B, MS4A4E, PLA2G1B, LPL, SSBP4, ETNK2, RIMKLA, BCAT1, CCL28, TNNC1, HDDC2, GSS, SLC9A2, MYO3A, IDH2, CSGALNACT2, MYADM, TXNDC5, TRPM6, CD14, PAPLN, PML, ZNF366, NDUFA1, WWC3, TUB, GPRASP1, HS3ST3B1, LAYN, NRROS, ABHD14A, FCGR2C, CYP3A4, FRRS1, GPRASP3, PDE4B, HNF4A, SCN7A, UCP2, CCR5, CLEC2B, CLSPN, GCDH, BMP7, LHFPL2, ANXA9, PPP1R9A, HOMER2, PDE1B, CAPN3, IL4R, FBP1, GRHPR, CYP27B1, SLC36A2, VSIG4, CHEK2, MALRD1, NLRP3, SYNE1, OGDHL, ANK3, GDA, RAC2, PLIN5, KRTAP5-8, SLC33A2, EFCAB3, SLC25A39, PIP4K2C, BRINP3, NOS1, RCN1, EMB, CGNL1, ADRB2, FXYD3, ATP12A, PMM1, SMIM10, H3C11, CBR4, FERMT3, ARHGEF6, DCLRE1C, BCOR, XPO7, SLC22A7, COL4A4, CYYR1, WDSUB1, QRFPR, HYKK, ACTG2, LILRA3, CEACAM21, TRAF3IP3, MCL1, LCN8, TRPV2, MAGI3, SNX20, ERVMER34-1, FAM47E, ZNF157, ACP3, PTPN12, PLCG2, C2CD2L, DCAF11, CHSY3, TENT5A, NIN, AGBL4, PRKCI, SGK2, HES5, CTSZ, C6orf136, NNT, LIMS1, FCRLB, FOXQ1, LAIR1, FCMR, ATP5MK, IRAK3, SESN2, GPR162, TXNRD3, MYO9B, ZNF697, SLC1A3, BOD1L2, CDKN1C, INPP5D, TIMP1, KLK1, HS3ST2, GGH, TMEM52, OR6Y1, DUSP22, EVI2B, STARD9, MTMR10, TNFAIP6, EHBP1L1, KIF1B, SCML4, TACC2, DLST, TMEM52B, DPEP2, CHRNE, RB1, DIO1, TNFSF13B, BMP2K, PLB1, LPAR5, SYT12, TMC7, THRB, AQP2, CP, KRTAP3-1, TIPIN, MS4A14, FPR3, ACOX2, CA8, MYC, ENKUR, NME8, ANKRD44, TGFA, SSUH2, FRMD7, MACROD1, NUDT4, GRIP2, IGFBP3, LILRB3, SLC26A4, HPCAL4, FOXM1, POFUT4, SIGLEC10, CDKN2A, GRPEL2, EXOSC2, SLC15A3, TGFBR3, SIRPG, HOXB7, ESRP1, LDHB, IFIT2, SORD, HIGD1A, TPCN1, GAS7, SLC47A2, LYL1, AFAP1, NDNF, HSPA12A, DMAC2L, LEAP2, SOX17, PTPRU, GJA3, BATF3, CKLF, CYRIA, WNK1, UCHL1, CYP4A11, LMO3, FAM171B, TRPV1, FN1, GMPR, JAG1, TUBB6, PRAG1, ANKRD36, FXYD5, PCK2, GPR141, BTD, MPEG1, TOM1L2, IMPA2, RUMY1, ZNF568, TGM2, DGKH, SCIMP, RFTN1, CEBPB, PRPH2, CDKN2C, DMRT2, GPR27, ALDH7A1, PEX11G, BHLHE41, SLC25A34, ITPRIP, MT-ND4L, BCR, CAMK2A, ZDHHC6, MOCS2, PNKD, FCGR2A, RNF43, MISP, PRLR, PFKFB3, GPRC5B, CGN, GCGR, SCGB1D1, CASP5, NAV1, MAN2B1, PLA2R1, PCDHGC3, C1S, FNIP2, DDX60L, SYNE2, VTCN1, AZGP1, CMTM3, APOLD1, SLC9A4, GPD2, TMEM106A, SLC9B2, TNFSF15, TMEM213, GSTM2, TMEM150C, DBNDD1, ARID5A, SAT1, GPRIN1, MBOAT2, LAD1, TMEM91, ACVRL1, SLC35G2, CLEC2D, SNX4, ASB9, SACS, ADCY7, PLCD4, ERO1A, PTPN22, MCAM, CASP8, ZNF521, SLC2A4RG, SH2D3C, VWA5B1, GPRC5C, NFIL3, ARHGEF10, SBK3, VIM, TTR, FMO4, CEP55, DLL4, F11, KITLG, APOBEC3D, LAMA4, ACSS3, TNFRSF10C, ATP2C2, LZTS1, FAM222A, LDLRAD3, GMNC, DNAI1, MT1E, SPINK13, CLCNKA, GSTO2, HTR7, CDH26, MYOF, SANBR, PYHIN1, CENPF, RNASE2, OAS2, ACY1, CLSTN2, FYB1, SLC5A2, SLC22A23, RASSF5, SLC4A7, EPB41L4B, AMOT, HSD17B14, UBA7, NKD2, CLDN16, OVOL2, SPON2, PLA2G4F, UBE2QL1, SPARCL1, SP100, VOPP1, SLC52A3, EVA1C, LPGAT1, CYBB, CLIC5, SCD5, ANO10, SEC24D, DOCK10, RGS9BP, OLFM4, RSKR, CCNC, MYO1F, TMSB4X, DNASE1, RGN, CCL4, SPTB, CORO1C, SLC66A2, STAC2, CCNA2, STK10, ACSS1, NPHS2, H2AC11, SLC7A13, KCNK16, SHROOM3, ADGRF3, HCLS1, PCYT2, CASZ1, TOP2A, RHBG, C1orf162, OR56B1, SETD7, SPATA46, RUNX2, HSPA6, CFAP70, PLEK, LDB2, ICA1, SLC37A2, PAG1, KCTD11, ESM1, IGFL2, PDE4A, SUCLG1, CDON, GYG2, ARHGEF35, CDC20B, CARD8, AASS, ALOX5, ASTL, GPT, HECW1, ORC3, CYP2B6, RASAL2, PLEKHJ1, ERG28, TNFRSF18, FAM167A, PRKCB, SLC25A25, GJB1, SLC5A7, CLDN7, C10orf67, MITF, KCNH6, PAH, GPX6, RAP2B, KLRK1, PIGR, SLC20A2, ULBP3, MCUB, SP140, MARCKSL1, VMO1, RASSF3, PANX1, APOBEC3C, MT1A, APOM, KLHL14, TLR8, BAIAP3, PIK3R5, PRR7, SLC6A6, SYNM, CARMIL1, SAMSN1, H1-7, CNKSR1, CELF2, ZHX3, ENPP3, NXNL2, GPRIN2, PXDC1, FAM114A1, ATP1A1, SH3GL2, THG1L, KIFC1, FKBP11, BCL6, CACNG4, STC2, APLP2, PLAUR, PNPLA7, FCGR3A, RNF152, RNPC3, GPHN, CFAP96, TMEM45A, ACAD8, NCK1, ADK, ADAM19, CD209, TP53, C10orf95, PROM2, NELL1, MRO, FGF1, CDH11, ATXN2L, SOD3, KCNJ1, ZNFX1, IGSF21, LYSMD2, MYRF, FASLG, SRGN, LILRA2, MICB, SMC4, PNPLA1, ERP27, CRYM, SYT11, LYPD6, PGGHG, TSPAN1, AKNA, TMC6, SMIM43, PRDX4, PLCH2, USP46, IFI6, CXCL16, DPP9, H2AC8, FRMD6, SCARB1, HS6ST3, CCSER1, FCHSD2, ADORA3, RGCC, CD44, CD72, OTUD6A, VDR, TUBB2A, MTHFD1L, VWF, HILPDA, ENTPD8, GJC1, CARD9, MAP3K13, TACC3, PIM2, NFASC, LRP1, NMUR1, ATL3, TMEM25, MMP24, RORC, KDF1, SDSL, NMNAT3, CTNNAL1, PLAAT2, GGT1, MRTFA, THSD7A, LMX1B, NDUFAF4, CSK, B4GALNT2, AP1S2, OBP2A, ADAP2, HSD17B1, ENTREP2, MCCC1, SULT1C2, UQCRC1, SYNE4, KLF6, LMTK3, ASS1, SELENBP1, SCP2, IL2RA, MPST, PLK2, KALRN, P3H1, GOLGA3, CLDN10, NXPH2, BEND7, DUSP9, TMEM184A, TGFB1, IHH, PLCE1, RAB7B, AKR7A3, TUBB2B, ZNF276, PCDHB16, PCCA, TNFRSF1B, SLC34A1, GADD45A, CDC50B, DOK2, EPCAM, CWH43, HHEX, CPEB3, TRAF5, EMP3, SEMA6B, ATP5F1D, MICU1, NUBPL, SEMA3B, NDUFA12, PNMA2, SLC25A10, FGFR3, DIAPH2, TRADD, CLEC14A, ROPN1, LILRA1, NRM, LCN12, ADAMTS3, FECH, SP110, ANAPC13, SERPINF1, SFMBT2, NAIP, PARP14, KIR2DS4, APEH, LHPP, TMEM235, NTNG1, GPR4, MSRB1, C1QTNF6, PDHA1, SLC38A4, EGFR, PFKM, NMRK2, NCKAP1L, MT-ND1, ENO2, GAS2, ITGAL, SLC16A9, CAMK2B, CFHR3, DAO, ARHGEF2, TLR2, PLXNA2, SLCO2B1, HK2, LIMD1, AHCYL2, CDC42SE1, SLC4A11, NFKBID, NDUFB9, TRIM8, NPAS3, MX2, FXYD4, NABP1, RNF125, NOS1AP, NUP62, ARHGAP9, PSTK, SIRT4, DEPTOR, CXCR6, DIRAS2, ADM, LRRC8C, PLOD1, FAM184A, CIMAP1D, SEL1L3, TFAP2B, RGS18, OGFRL1, CDCA8, MPZL2, TAOK2, ARHGDIB, GPX8, SLC13A3, CHCHD4, ARL4A, PRKCH, EIF2AK3, CD163, CHRM4, CD302, PPA2, TMC4, DDN, CD101, ST8SIA4, NRARP, GINM1, SLC25A43, S1PR1, CD300A, TGFBI, NECAB2, TREM2, ACSF2, SLC12A1, ADGRL4, AIF1L, GPR34, GIMAP4, ETV5, SLC6A1, SLCO3A1, IL1RAP, TUBB, MS4A4A, MSC, STARD13, SUSD2, AVPI1, TACSTD2, CMYA5, NLRC4, GDPD3, ATP6V1H, NQO1, MAP6, MAN1C1, RGL3, SPHK2, RIPK3, CARD11, RHOV, LY96, ADD3, KLRB1, C3orf52, KLK6, PUS7, IL10RB, SAMHD1, OR5L2, LAMP1, SLC60A1, CASR, USP44, KIF13B, CACNB4, CPED1, SLC23A1, TCEAL2, GRB7, PTTG1, MT1G, RGS5, FAM153A, CYP3A7, PCK1, PROCR, LIPH, RHOH, DEPDC4, CHP2, LARGE2, GGT6, KATNAL2, CYP4F3, HSD17B7, CARD16, ESYT3, FES, TMEM207, IFT57, CHCHD1, PLEKHA4, ST6GALNAC2, ANKRD18B, HOXD8, PRKCZ, PDLIM1, BCAM, ANKH, TRPM3, CD68, PHGDH, CALB1, TSFM, SNRK, TARP, GPRC5A, ADAM28, MGAT5, SH3RF1, PECAM1, PLD4, MOB3A, PPM1M, TRIM46, FGF9, CCDC25, ZIC4, PCSK7, GABRD, SLC34A3, CNTN3, HM13, SCGB1D2, DEPP1, CYBC1, RESF1, NDUFB8, APOBEC3F, THEMIS, KCTD6, IFNGR2, MROH7, SLC25A29, BCKDHB, PARP9, CTSA, EMILIN2, USP53, BSND, IFI16, TAGAP, PRXL2C, TBC1D24, EIF4E2, AFM, ARHGEF1, CNNM2, CSF1R, SERPINA5, ANXA3, ARHGEF10L, STK17A, C12orf76, FAM241A, RHBDL2, MLXIPL, HGF, TAS2R50, VASP, MCOLN3, SPACA1, BEX3, PRDM16, TMEM86B, REEP4, C3, LPAR6, KLHL28, RAB40B, S100A14, DDR2, GBGT1, TPM3, LGALS9, HADH, PLPP4, FAM24B, TLCD1, CCDC102A, ANKRD9, RASL11B, CAMK2G, TSPYL1, KCNK5, S100A9, RALGPS2, SOSTDC1, ZNF395, AQP6, ALDOB, RAB3A, ASL, MMUT, GPD1, APOH, ECHS1, LRRK1, IL16, MCTP2, KLRD1, ACTN1, EDA2R, KCNK3, CAVIN3, GBP2, NEK6, ERAP2, TCAIM, CORO1A, ARHGAP24, DNAJC19, LRRC25, IRX2, PSAT1, MYO1G, IPO13, HK3, CEP250, CLCN2, ZFHX2, RNF212, WNK4, DOK3, SFRP1, CLIC2, DLG2, STK4, PLXNB1, RCSD1, SIGLEC1, STAMBPL1, ASB15, FOXRED2, OAS3, TTLL7, TPM1, TMEM273, DOCK2, SARDH, RITA1, ARPC5, TPPP2, AHCY, PYGL, VASH1, ACAD10, RAB11FIP3, SLAMF6, EEIG2, MTHFD2, POLQ, IRF6, RASAL3, VWA8, ESRRB, RAB33A, ADORA2A, PZP, SLC26A7, SP140L, COL28A1, FZD7, CA10, FAM81A, MPC1, PRAM1, ZGPAT, MCTP1, RENBP, STK32A, APOL4, PLCXD3, CKB, KLK5, ECSCR, GPR174, PI16, LSP1, S100A2, PLXDC1, ARHGAP45, GLUD2, HLX, ARSD, YWHAH, ENTPD1, CLDN8, TYROBP, MCCD1, RP2, TNFSF9, SUCNR1, AHNAK2, TRPA1, PDCD1LG2, PLEKHO1, LST1, RNASE6, RALGPS1, ABCA1, ABCC2, HACL1, FAM124A, MT-ATP8, NDUFAF3, SPNS2, KSR1, ATAD5, DPYS, CAPN2, RGMA, OR1E1, PIGQ, FGF23, TUBA1B, CNPY3, NIBAN1, CTHRC1, LRRC41, PPM1K, NLRC3, SIRT5, PCBD1, OSMR, AFP, SLAMF1, C2CD2, TNFRSF10B, ARL10, ACADSB, MEGF9, FLI1, IRX1, DPP6, ANO5, LCN2, GPC5, STX1A, GALNT1, MECOM, PROZ, HSF4, GMFG, TYMS, MGAT1, MSR1, MFAP3, CYP39A1, HS6ST2, BST2, AQP3, HPD, MTRES1, ECI2, SLC15A4, PRKCE, AK3, IL17A, PIK3CG, PNPLA3, NFAM1, MAP7D3, ALDH2, ASAP1, VWA1, DNER, HCK, ANGPT2, EVI2A, ATP2B2, KDM2B, PAQR4, UQCC5, PANK1, DCLK1, IGF2BP2, MSLN, EPB41L1, SLC29A2, GABARAPL1, IQSEC2, COLGALT1, FGF7, FGD2, DMKN, DACH1, RASSF8, SAP30, C8orf74, SIRPB2, LAT2, TXNRD2, SLC13A2, MORN4, TBX18, GCAT, SIGLEC7, CILK1, BMPR1B, DOK1, DBT, DDIT4, CADM4, KCTD17, MS4A6A, HOXD1, SIM2, TBC1D10C, TMEM101, BTN3A2, BPHL, KNG1, MT1H, ERBB4, CSPG4, MILR1, HMGCL, RNF150, GATD3, NFATC2, CSF2RA, DGKB, PPP1R18, GPC3, DGKD, CD3E, SAMD9L, PLEKHG3, SLC43A3, CPNE4, MOGAT1, SLC2A3, SMAD9, EBP, CIITA, CDH13, CCSAP, PSCA, SIPA1, FAR2, CS, ZNF804B, ENPP1, RAPGEF5, PPP2R3A, TRPM7, SHLD2, IDH1, SYNE3, TENT5C, PPP1R9B, CHL1, APBB1IP, MAGI2, CRHBP, TLL1, PTPRO, EHF, ZDHHC15, MOB1B, ATP6V1G3, NR3C1, NPL, MFAP5, LIX1L, MS4A10, FRMPD4, LCK, ANKDD1A, USP31, LAX1, PLIN2, SDC3, NSUN7, CD4, CECR2, OR4D10, DEF6, CXCR4, RASL12, RBL1, BTBD19, JAG2, NDC80, FANK1, EXO1, ETFB, PEX7, IGSF3, CRABP2, HK1, TPX2, COL8A1, ABCA8, SLITRK6, GALNT11, CRYBB1, CISH, SLC25A5, SMIM5, RAP1GAP, USP19, KLRC4, SHMT1, ABHD14B, PRDM1, HDAC11, MKKS, GP2, SLC15A2, VMP1, NCF1, OR51E1, NAV2, LHX9, MT1X, PNP, G6PC1, C17orf75, GRHL2, GPD1L, FBXO2, NFIX, COLEC11, ANK1, TRAT1, GRAMD1B, PHF19, FRK, PCOLCE2, FAM120C, PLGLB1, TBC1D14, RNASE3, CDCA3, STK17B, PTPRK, NLRC5, ACOX1, BCAS4, SLC16A3, CYP4F8, PNPLA4, FHOD3, H6PD, APOC3, SLC25A33, MLKL, CAV2, AIG1, AGXT, CRLF3, GOT1, TRIM6, SEMA5B, STRADB, UBALD1, SIPA1L2, MID1IP1, PPIL2, ITGA4, DENND5A, TPRN, RASSF2, FAM234B, FUT3, TLR7, AHR, C1QC, PLCL1, CAPN13, PHYHIP, FABP1, MFAP3L, HLA-DQB1, SLC22A15, VAMP1, ADGRV1, MTNR1A, RAB31, EGF, MEF2C, IL2RB, MAPRE2, FERD3L, SLIT2, HRG, TM6SF1, SPAG4, ST6GAL1, RECQL, ANKRD34A, NAGK, ELOA2, RFLNB, VENTX, CD84, STC1, TUBAL3, EPB41L2, ZC3HAV1, ANXA1, SCNN1G, LHX1, SCNN1B, SLC4A9, TCAF2, CALHM2, FNDC5, RTN4RL1, ERICH4, KCNK6, PACRG, PTGER3, ADI1, MPZL1, SLC6A19, QPRT, PLPPR1, CDKL4, LLGL2, FOXP4, CDK17, MEDAG, PIP4K2A, HPGD, ZYG11A, GNAI2, NPNT, CD300C, BST1, SEMA5A, CCDC30, MAPK4, TRIM50, CCDC88A, FAM78A, CD160, CD200, NCF4, NAMPT, SIM1, XYLB, GGACT, PLG, KCNJ2, PRKN, ACOT1, SLC2A1, NOD1, HAPLN3, GOLGA4, DENND3, H1-5, ADGRF1, CRABP1, PRKCQ, PEMT, DCDC2, SLC22A3, ABL2, KCNIP1, ATP6V1B1, MGAM, SPAG5, ADH6, UGT3A2, ANGPTL1, KIF7, PHLDA2, EVL, PDK1, SETD3, ZNF532, NOX4, PROC, CUBN, POGLUT2, ABAT, MAP3K8, ZNF684, TMEM164, PAX2, AOAH, SPTBN2, ATP5ME, CLYBL, CHST14, DSE, TOX3, NAA60, STRA6, PALD1, PPP2R2B, MT-ND5, GAL3ST4, SH3BP1, MYORG, DDX41, IL33R, IFITM1, FADS3, DEFB1, TREM1, IL21R, YPEL1, TKFC, PTPRD, RUNX3, DUSP10, ABCD1, MNDA, CEP112, IKZF1, ASPNAT, KCNJ16, IL1B, ARL4C, NUDT1, DNAJC12, ITGAX, ITM2C, SMAP2, PTGER1, MT-CO2, REEP6, COL19A1, VAV3, USP2, TTC36, APOL2, PRXL2A, CRYAA, BAG1, DIRAS1, DCAF12L2, GRID2IP, ATP4B, SEMA3F, PRR5, PPARGC1A, CCN6, GLIPR2, WNT9B, PIPOX, SLC6A3, CCND2, ZEB1, C16orf89, DOCK4, RIMBP2, CTLA4, PCDH9, RHCG, SLC1A4, NRK, GGTLC2, HOGA1, B4GALNT3, RNF145, G0S2, PRDM15, CASP4, SH3KBP1, PPP1R1A, NDE1, INHA, SERPINB9, INPP5J, ACKR3, NPTX2, ALLC, ZEB2, GLOD5, CCDC88B, ZNF396, ESRRG, MAL, PRKAR2B, GLIPR1, SLC7A7, SACK1B, S100Z, L3MBTL4, PRELID2, FGFBP2, DHRS4, WIPF1, MCM5, ATP2B4, SAMD3, KCNJ18, TNNT2, SOWAHA, ABHD17C, ANOS1, FCRL6, ADHFE1, JAZF1, MFNG, KMO, SLC12A4, KL, COBLL1, WDR54, ICAM2, DACT2, GJA8, COX5A, ENPP2, PODXL, TWF2, P2RY13, ABLIM3, ANXA2R, DYSF, FAM3B, FOXC2, EPB41L5, ECHDC3, AHCYL1, GSTM1, SLC2A14, PXMP4, ALB, KSR2, ENPP6, ZNF433, ZER1, COL4A3, TMEM71, NHSL3, KCNJ13, CYTH4, TRPM2, VSIR, MID1, FOXI1, PITPNM3, PAQR3, RNF213, S1PR5, GHITM, SGO2, SORBS1, SPC24, SDHD, AMT, TMEM245, HMGN5, SELPLG, NIT2, CDKN1A, ALDH1B1, ATP6V0A4, GATA3, SASH3, SLC39A14, DUSP1, HSPB2, CSF1, TRIM22, SFTPB, BID, ALDH4A1, NAPEPLD, MT-ND4, HSD11B2, SLC48A1, NEDD4L, WLS, TUBB4A, LYPD6B, AMBP, TYRP1, RERGL, C1QB, ACAN, CASP1, PPP1R21, PYDC1, FRMPD2, SNX33, SCN1B, LCP1, ATP5MJ, ACP6, COL21A1, CTBP2, P2RY1, IL18BP, SLC25A48, SLC30A8, PRSS50, TMEM178A, ABO, CYP2J2, ARHGAP15, SBNO2, SPATA6L, SLC22A8, HIBCH, IKBIP, MCCC2, DCAF4L2, PTPRC, IL34, P2RX7, SLC25A36, COX20, CBLC, JAML, FREM1, RTN4IP1, EMID1, SLC25A35, PCDHGB2, PLVAP, EAF2, ADGRE2, FER1L6, DGLUCY, HIP1R, IFNAR2, SUCLG2, GET4, MT-ATP6, MTUS1, YBX3, CFAP43, FAM151A, HAAO, NDUFB5, NPY, GNG2, POLR1E, HVCN1, CDC42BPG, BTN3A1, EFNA3, PLEKHA7, PTAFR, UNC93B1, TNFSF14, LARS2, KIF4A, PLCB4, UMOD, ATP1A4, CACNA2D3, MUC15, MT-ND2, UQCRFS1, ST3GAL2, OLFML2A, ICAM1, ITGB2, SPI1, GLYAT, IL15RA, GRIK2, COXFA4, ACOT11, PLA2G7, GNLY, HGD, RDH12, CD96, GXYLT2, FBXL16, ZNF837, OAT, STMN3, RANBP3L, EPHA2, LRIG3, TNFAIP3, CEMIP2, GJA1, RNF149, ATP5F1A
Column: medi-95-e2507-s006.xls-Sheet1-Unnamed_16; medi-95-e2507-s006.xls-Sheet1-Unnamed_24
Caption: Supplemental Digital Content

Paper: PMC4718294
